Paper: PMC13658160
Gene lists read by software from the paper's tables and supplementary files (Rummagene). Names were converted to human gene symbols, whatever the organism studied; row order is not kept.

Column: v1.xml-TABLE_1-Gene
Genes (18): ALDH1A1 B4GALT6 BAIAP3 CALD1 CATSPERG DCC FGF14 IL1RAPL2 LRP4 NETO1 PDE4D PLEKHA5 PTPN13 SCMH1 SCN1A SV2C SYN2 TRPC5

Column: v1.xml-TABLE_2-Autophagy_gene
Genes (38): ATG4C ATG9B BNIP1 CAPN2 CASP1 CX3CL1 CXCR4 DRAM1 FKBP1B GRID1 HDAC1 IKBKB IKBKE ITGA3 ITPR1 KIF5B KLHL24 MAP2K7 MAPK9 MTMR14 MTOR NBR1 NFE2L2 NFKB1 NPC1 PARP1 PELP1 PTEN PTK6 RB1 SIRT1 SIRT2 ST13 TM9SF1 TP63 ULK1 ULK3 ZFYVE1

Column: v1.xml-TABLE_3-Proteins
Genes (20): AKR1C3 DEGS1 DGKA DHCR7 FOLR3 LMF2 LSS LY86 LYRM4 LYRM7 MT-CO3 MT-CYB NT5M PAQR5 PKMYT1 SARDH SEC14L6 SNRNP70 TTC38 TTPA

Column: v1.xml-TABLE_4-Proteins
Genes (20): ATG9A ATG9B BCL2L1 DRAM1 EEF2 EIF2AK2 GAA IKBKB MAPK8 MAPK9 MTOR P4HB PIK3C3 PRKCQ PTK6 RAF1 SPNS1 TM9SF1 TNFSF10 ULK2
